Paper: PMC12660288
Gene lists read by software from the paper's tables and supplementary files (Rummagene). Names were converted to human gene symbols, whatever the organism studied; row order is not kept.

Column: Table1.xlsx-Sum_Intensities-name
Genes (608): DPYSL2, RPS6, GBP6, PSMA5, ENAM, CAP1, LYZ, ACTR2, UQCRC2, YWHAZ, LRP1, P4HB, ILF2, HNRNPK, SELENBP1, CLEC11A, RAP1B, APOA1, HPX, LGALS3BP, YBX1, AMELX, SYNCRIP, DSC2, MMP12, S100A3, TIMP3, TAGLN2, GGCT, LRRC8D, MVP, PSMB2, CHAD, LAMC2, VAT1, HNRNPL, FABP4, EMILIN1, NCCRP1, ATP5F1B, AHNAK, KRTAP8-1, KLK7, H1-4, SNAP91, NDUFA10, PRKCSH, ACTN1, RPN1, MMP28, KHDRBS1, TUFM, PYGL, PCYOX1, ANXA5, RPS4X, C3, GFM2, DDX17, MYH9, ACO2, SLC1A5, ITGA2, HSPB1, ANXA8L1, TGFB1, VDAC1, TKT, PICALM, IL11, XRCC5, SLC25A13, TNC, LAMP1, SLC5A3, GANAB, OMD, HSPA9, IQGAP1, TRIM29, RRBP1, LGALS1, H1-0, RPL23A, SERPIND1, HSPG2, HP, TMED9, CDSN, COL12A1, SERPINB5, MSN, MYO1C, EIF4A1, PRPF8, RPS20, TUBB4A, COL5A1, PRDX6, NDUFS3, PSPC1, PLTP, SERPINA5, GFAP, WNT5A, TIMP1, GPI, PHB1, H2BC12, PSMB6, DHX9, S100A14, FUS, VCAN, HFE, ATP1A1, UBA1, GAS6, OGN, PSMB3, PTBP3, HLA-C, PLG, CAV1, KTN1, MAP4, CBR1, BLMH, ALDOA, SUMO3, EFTUD2, DCN, DSG4, DHX15, CTNND1, SFN, ARF3, AGA, ITGB1, ARHGAP1, PNP, CPA4, ANXA2, APMAP, PCBP1, ACTN4, COL7A1, PIP, ATP5PO, ACTA2, TUBA4A, CCT2, SFPQ, ILF3, LMNB1, GNAI3, PGM2, IL36G, HNRNPM, IMMT, ZG16B, COL6A3, CALR, CTSG, COL17A1, ACTR3, HADHB, H4C16, ACAA2, CEP290, ASPN, ITGAV, PSMB1, SPTAN1, SDHA, XRCC6, DIPK2A, TARDBP, KHSRP, PRDX1, S100A10, HSPD1, ACAA1, ANXA11, PLBD1, PGK1, PTBP1, NUDC, GLUD1, TXN, TGFBI, YWHAE, RPS10, HNRNPH1, FH, PRDX2, ANXA1, H2AX, ITGB4, ATP6V1B2, HACD3, PDIA3, APOA4, GC, THBS1, HNRNPCL1, GLG1, PPL, GPC4, RPSA, RPS3, RPL4, PCBP2, FMOD, CLTCL1, BGN, QPCT, APOB, HSD17B4, CKB, RPLP2, SPTBN1, ERP29, RAB7A, AMBN, NUCLEOLIN, HNRNPH3, TUBA3C, RAB5C, IDH2, NONO, HNRNPA3, SERPINA4, PEBP1, ANXA8, COX4I1, RPL12, CAPZA1, FABP5, TPI1, APOD, GDPD3, PFN1, MYOF, POSTN, SOD1, MRC2, ITIH2, PRB1, HBD, SERPINF1, TMED10, MPO, DSG2, RAB5A, KPNB1, DLST, SEPTIN7, PRPF19, CRP, SF3A1, LAMP2, VDAC2, SERPINA1, NID2, B2M, TFRC, VPS35, HNRNPA1, HNRNPUL2, PPP1CC, PPP1R12A, VCP, RPL31, CNN2, UQCRC1, SQOR, STATH, CD44, TTR, F10, A2M, KLK14, SNRPD3, PHB2, RPL11, CPB2, CP, GTF2I, CRNN, FGA, COL3A1, ODAM, RBMX, PPIA, EIF2AK2, LDHB, EIF6, SERPINA6, CTNNA1, EWSR1, GPD2, SSR4, TRIM28, RTN4, CNN3, S100A11, EPPK1, CAPZB, PKP3, LUM, TPR, TMEM43, PALLD, TPPP, TUBB, DDX5, MACROH2A1, ETFB, CDH1, OLFML1, VAPB, AZU1, VSIG8, GSN, COL1A2, RPS13, DDX1, APOE, HSPA1A, TBXT, HSD17B10, ANXA6, MGP, SF3B3, AEBP1, FLNB, FGG, SPTBN2, SOD3, BPI, GGH, PRTN3, ASAH1, PDIA6, EEF2, ALDH2, PSMC3, CRYAB, CS, EZR, SLC25A3, RAB11A, SERBP1, GAPDHS, ZNF185, C8B, ERLIN1, ECM1, LAP3, C8G, RACK1, FGB, IDE, ITGA6, SLC25A5, BKGD, HK1, SYPL1, DUSP14, ALDOC, PDLIM4, MYH10, HSPA2, PLEC, TNN, ATL3, CTNNA2, COL14A1, H3C12, FUBP1, C4A, ATP2B1, LCP1, AP2B1, EEF1G, IGFBP5, HMGB1, GSTP1, MATR3, SCARB2, BLVRB, HDLBP, RAB1A, IFI16, CFL1, TAC3, MYL6, PRKDC, ALB, DDX3X, SERPINB7, LDHA, DMBT1, PSMA2, TUBA1B, CFB, VIM, HACL2, DSG3, LRRC15, H2AC8, ARF4, ESYT1, AGT, CD9, MFGE8, NME1, EGFR, PCOLCE, ODAPH, COL1A1, GNAI2, HLA-B, LAMB1, TUBAL3, UBB, SERPINI1, RPL6, APCS, HNRNPA0, ZMYM3, SLC3A2, EEF1A1, HNRNPR, SERPINB13, LZTS3, PSMA6, COL18A1, RPL23, HBA2, HNRNPA2B1, PSMC1, CXCL13, ATP1B3, PMP2, PLCD1, NPM1, TACSTD2, HTRA1, PRELP, KRTAP13-2, RPL7, FBN1, COL11A2, ACADVL, HAL, MOGS, YWHAQ, SERPINB2, HLA-A, H2AZ1, MXRA5, GAPDH, FBLN1, RPS3A, ATP2A1, HADHA, RPLP0, NDUFS1, CAPN1, CLDN1, KLK4, LMNA, ATP5F1C, COL6A2, CTNNB1, HSPA8, CKMT1B, SND1, CDC42, RPS15A, SERPINC1, LMAN1, ENO1, ITIH1, FN1, HNRNPDL, TMED2, BSG, VCL, ETFA, LAMA3, ATP5F1A, PKM, SPARC, RPN2, CD109, RPLP1, NOP58, BPIFA1, RPS7, ZFPM2, PUF60, ACTR1A, F2, PDLIM1, ALDH3A2, RAB10, VTN, KNG1, KRT78, RPL18, PSMA7, SUN1, CA2, NAGK, HNRNPU, YBX3, HBB, ANXA7, HSP90AA1, ARPC2, ATP6V1A, TF, CLU, MT-CO2, DYNC1H1, PRDX5, CALML3, BPIFB1, TRNT1, TUBB4B, A2ML1, HRG, CPNE3, SERPINH1, SERPINB1, ASPRV1, SERPINA12, BPIFB2, ALOX12B, RPS8, POF1B, CKAP4, CANX, CRYZ, DDOST, LAMC1, CAPG, EVPL, DRG1, LGALS3, STOM, NACA, MDH2, H2BC11, FLOT1, CYB5R3, PPIB, QSOX1, SLC25A12, RPS19, CLTC, LTF, C9, HNRNPH2, SEPTIN6, GOT2, RPL3, RPS25, COL6A1, HNRNPC, HNRNPD, TUBB8B, FLNA, DDX39A, GSTK1, HSP90AB1, RAB2A, AZGP1, RPS2, AHSG, CIRBP, DLD, CAT, HSP90B1, HSPA5, SERPINA3, ACTB, NUMA1, RNASE7, PABPC1, RPS14, H1-5, AHNAK2, DPT, MMP20, NIBAN2, SCNN1D, LAMB3, RAB14, S100A16, DST, ATP2A2, ANXA4, DECR1, SPP1

Column: Table1.xlsx-PBS_vs_-80-name; Table1.xlsx-PBS_vs_EtOH-name; Table1.xlsx-Air_vs_EtOH-name; Table1.xlsx-PBS_vs_Air-name
Genes (440): LUM, PCBP1, CKAP4, TARDBP, YBX1, GSN, GAPDH, LGALS3, IDH2, TPI1, NUMA1, RBMX, NDUFA10, VTN, LZTS3, RTN4, SLC25A5, TPR, BSG, CAV1, ITIH2, FABP4, TF, HBD, ITGAV, HNRNPU, RAB11A, DSG2, FGG, SERPIND1, YWHAQ, PRDX6, HSD17B10, FUBP1, UBB, MOGS, H3C12, DLD, TUBB4A, VCP, RACK1, COL1A2, RPL23A, CAPG, CRYZ, HTRA1, PTBP1, KHDRBS1, KLK4, BLMH, TAC3, DMBT1, ANXA11, MMP20, HNRNPM, PRDX2, SERPINF1, HADHB, MYH9, CDSN, TAGLN2, TKT, ZG16B, PKM, COL6A1, HAL, HSPA9, SERPINA12, RAB5A, RPS20, ATP1A1, LRRC15, MGP, SLC25A13, FN1, ACTN1, HK1, RRBP1, RPS19, RPS4X, H1-5, PKP3, ALB, HRG, CDH1, ANXA5, ANXA7, ATP2B1, F2, NIBAN2, TMEM43, HPX, DDX5, UQCRC2, LAMA3, TACSTD2, FABP5, H2BC11, SND1, GC, PLBD1, CDC42, TIMP3, ITGB4, CALML3, HNRNPR, PPIA, LAMB3, ALDH2, TFRC, LAMP1, ITGB1, LGALS1, KPNB1, S100A14, DSC2, ATP2A1, PLEC, AHNAK, SERBP1, S100A11, RPSA, DSG3, PPIB, CTNND1, ATP5F1C, CYB5R3, MYL6, HSPD1, CD44, HNRNPA0, ATP5F1B, CPNE3, NPM1, PCOLCE, XRCC6, CLU, PLTP, HNRNPCL1, AHNAK2, IFI16, NCCRP1, FLNB, CPA4, PRDX1, TXN, LMAN1, NUCLEOLIN, ACTR3, HNRNPA1, PPP1R12A, MT-CO2, VCL, PCYOX1, RPLP2, ASPN, HACD3, MYH10, GNAI3, HNRNPA3, ACTR2, SDHA, PDIA6, CP, EVPL, HSPA5, LDHA, BPIFA1, RPS15A, HFE, A2ML1, CAPZA1, ASAH1, RPL12, SYNCRIP, MSN, DCN, SERPINA3, PRELP, YBX3, SERPINC1, HNRNPH2, CRP, CLTCL1, TRIM28, HSP90AB1, PDIA3, MACROH2A1, PFN1, SERPINB5, B2M, POSTN, HSP90AA1, WNT5A, COL1A1, AZGP1, SSR4, BPI, RAB5C, PALLD, HLA-C, COL14A1, FGB, SQOR, MAP4, ETFA, GLUD1, NDUFS3, ZNF185, ARF4, CFL1, PSMB3, ATP2A2, CKB, RPLP0, TUBB4B, PEBP1, ERLIN1, RAB10, ACTB, EIF4A1, MATR3, C9, RAB7A, FGA, HNRNPC, COL6A2, HBA2, SLC25A12, ALDH3A2, DDX39A, GGH, DRG1, HNRNPD, HNRNPA2B1, MVP, APOA1, COL12A1, HNRNPDL, PSMC1, ACTA2, ARF3, HSPA1A, C4A, PHB1, HSP90B1, SPTAN1, COL17A1, TUBAL3, PLG, ILF3, PSMA2, TNC, PSMB1, SERPINB1, TUBA4A, HNRNPK, FUS, HLA-A, GOT2, MMP12, IMMT, ATP1B3, CD109, PABPC1, EEF1A1, HSD17B4, HDLBP, DECR1, RPLP1, GDPD3, LAMP2, CPB2, GSTP1, MPO, YWHAZ, LMNB1, RPS7, EIF6, CTNNA1, RPN1, ACO2, HNRNPH1, RPS25, DIPK2A, ODAPH, VIM, SNAP91, CAT, SERPINI1, SOD1, S100A16, RPL7, DDOST, HSPB1, ATP5PO, PSMA5, LMNA, HADHA, RPN2, POF1B, PSMA6, TUBA3C, GGCT, AMBN, BGN, TUBA1B, PHB2, TMED9, RAB2A, ENO1, GANAB, PDLIM4, ANXA2, HNRNPL, SERPINB13, HSPG2, EZR, H2AC8, CFB, LYZ, ARHGAP1, PIP, KLK7, EIF2AK2, CNN2, IQGAP1, HP, EPPK1, MMP28, ATP5F1A, AHSG, HSPA2, APOA4, RPL23, PGK1, NDUFS1, ITGA2, ESYT1, RAB1A, UQCRC1, ECM1, RPS10, SERPINA4, PRKDC, KHSRP, ALDOA, RAP1B, CS, TGFBI, H2BC12, CLTC, TUBB8B, HBB, ALDOC, ACAA1, EEF2, OMD, KNG1, CTNNB1, PPL, CANX, CTNNA2, H1-4, LTF, AP2B1, APCS, RAB14, COL6A3, MFGE8, MYOF, GPI, AMELX, RPS2, CA2, P4HB, EGFR, AZU1, XRCC5, PSMA7, CAPN1, VAT1, PRPF19, ATL3, SYPL1, ANXA1, C3, TTR, FLNA, VDAC1, DDX1, TMED10, OGN, MYO1C, VDAC2, DHX9, PCBP2, PRDX5, ACAA2, SPTBN1, PSMB6, ANXA8, ILF2, RPS14, TUFM, YWHAE, DDX17, ITGA6, RPL11, ANXA4, CTSG, PRPF8, CKMT1B, SERPINH1, SFPQ, PUF60, ACADVL, NONO, SCARB2, PSPC1, MDH2, RPS3A, DDX3X, SERPINA1, CCT2, A2M, EWSR1, DST, RPS3, HSPA8, BKGD, ACTN4, H2AX, GPD2, LAMC2, HNRNPH3, SELENBP1, KRT78, H4C16, TUBB

Column: Table1.xlsx-Common_Proteins_Among_Compariso-Protein
Genes (170): BLMH, RPS25, FLNB, HLA-A, MVP, EGFR, LRRC15, PSMC1, MSN, CAV1, PRKDC, TACSTD2, ACTR2, CPB2, LGALS1, DECR1, PRDX2, DDX5, MPO, BKGD, HADHB, PSMA2, NCCRP1, HNRNPH1, RTN4, C4A, CD109, XRCC5, ITGB1, PHB1, RPL23, FABP4, AHNAK2, A2M, HNRNPA0, TUFM, EEF2, SPTAN1, RRBP1, PRDX1, APCS, HADHA, RBMX, SELENBP1, SFPQ, PSMB3, ASAH1, EPPK1, IQGAP1, HSPA2, SNAP91, ATP5F1C, ECM1, PHB2, PSMA7, BPIFA1, UQCRC1, EIF6, TUBAL3, ITGA6, ITGB4, LTF, RAB14, CKAP4, HAL, PSMB1, FLNA, AHNAK, PSMA6, HSP90AA1, HNRNPA3, CAT, MYL6, PCOLCE, DSG2, RPS14, RPSA, HSPD1, BPI, GPD2, YWHAE, KHSRP, ANXA7, SERPINA12, RPS3, EZR, TMED10, CKB, GDPD3, HNRNPCL1, RPS4X, UQCRC2, CTNNA1, GLUD1, HSD17B4, SCARB2, ZG16B, PDIA3, MDH2, A2ML1, TNC, NONO, PLBD1, HP, MYOF, XRCC6, PCBP2, P4HB, ATP2A1, HNRNPH3, DDX17, CPNE3, GNAI3, HNRNPA2B1, HNRNPH2, RPS15A, PLEC, CRP, LMAN1, RPS7, ATP1A1, SQOR, CS, PSMB6, PDLIM4, ZNF185, CPA4, ACADVL, HNRNPM, HNRNPU, CTNNB1, KLK7, HDLBP, CKMT1B, PRDX6, ATP1B3, SERPIND1, FUS, DSG3, CD44, TUBB, EIF4A1, PRELP, DIPK2A, CDSN, CLTC, LAMB3, CTNNA2, MYO1C, MMP12, GOT2, CALML3, NDUFS1, AZU1, H3C12, NUMA1, RPS20, GGCT, CTNND1, ILF3, RPN2, HTRA1, LAMA3, HNRNPL, CTSG, HNRNPA1, TRIM28, DDX39A, HNRNPR, ACTN4
